Paper: PMC8350068 (part 2 of 3)
Gene lists read by software from the paper's tables and supplementary files (Rummagene). Names were converted to human gene symbols, whatever the organism studied; row order is not kept.

Column: mmc4.xlsx-Table_S3-Unnamed_3
Caption: Supplemental Table S3
Genes (1697): SUMO3, CTSH, SERPINB6, CLIC4, KARS1, ATP1B1, EIF3F, HLA-B, GAPVD1, CCNB1, RARS1, PML, SLC1A5, DSP, SLC1A3, PRPF8, VPS11, MGAT1, EEA1, MAPK3, ACOT9, CTNNA1, CKAP5, PSME3, HNRNPDL, ZW10, SMC1A, MVP, PLEC, BMP1, ANXA1, TNPO3, RPP40, HMGCL, KHDRBS1, NT5C2, BAX, CD82, INTS15, THBS1, LLGL2, GFPT2, UGDH, MOGS, PSMB10, GRWD1, GPX1, SRI, RAB23, TSLIG3B, GFUS, TOLLIP, CPNE2, MMS19, ATXN10, NPC1, ARPC1B, SCFD1, CNOT9, CPM, SUGT1, NAA30, TM9SF4, ITGA2, GNL1, H3C1, NT5E, FAM234A, F11R, COL4A2, DSG2, HSPD1, U2AF2, AARS1, DDX5, RPL13, PAICS, NCBP1, UBTF, UAP1, KIF5B, SLC25A11, MACROD1, PEBP1, PLP2, PRNP, AHNAK, HERC4, TRAP1, EIF3M, VCP, SKIC8, ADAMTSL4, RPL7A, RPL29, PSME2, MAGED2, PSMA3, ECE1, TIMM50, PRKAR2A, RPS16, LMNB1, DDR1, FASN, HTT, ASS1, PSMG1, GNA12, PTGFRN, LONP1, MARS2, CCDC80, ITGB8, SUCLG2, FDXR, PLAA, IPO5, DCXR, LSR, CASP8, SNX4, DCPS, PDHA1, SH3GL1, RNF213, ABCE1, RPL7, CALML5, CHMP4A, PI4K2A, HINT2, AP1S1, PRPF31, PSMD11, AGTRAP, ANXA2, COPS3, AMY1A, TSPAN1, ENO1, MYO1E, NSF, TP53RK, NUCB1, GFM1, SDHB, CLU, SRP68, TRIM23, HSP90B1, PUM1, SNX33, ARPC2, TBCD, RPS20, PRDX5, OLA1, FKBP5, TM9SF3, HSDL2, STX6, HSPA1B, HMGA2, SHMT1, NEDD4L, MAP4K4, QSOX1, DLG1, CAPZA1, TSPAN4, GRHPR, RBBP4, RPL14, ACTN1, PMPCA, CNDP2, SF3B6, HNRNPF, ARF1, S100A14, CAPN2, RPS14, SEMA3B, ARPC3, DDX1, HSPH1, TNFAIP2, HGH1, PRDX1, PFKL, EEF1G, TUFM, TINAGL1, OLFM4, MAVS, EIF3I, MYO1C, SLC5A3, BSG, PPP1CB, HADH, C1R, PTGR1, POLR2H, OAS3, ELP2, NAGK, H2BC14, RAN, CPNE8, CHMP1A, PRKDC, SET, RTN4, TARS1, H3C15, GOLGB1, CAPN1, NANS, CD44, SEPTIN7, FASTKD2, LTA4H, SNAP23, CYFIP2, ANXA6, SNRPN, NHERF1, PDK1, HMGCS1, PSMA7, GLUD1, AK4, MCM4, UXT, DDX46, TACSTD2, TXNIP, DECR1, FARSB, ACOT7, NADK2, NDUFS3, RPLP0, PAPSS1, CCT7, HEBP2, CDH3, ADRM1, HLA-DRB1, NCSTN, ESRP1, PPAT, RPTOR, FLII, TIMP3, WDR1, IPO4, CKB, LARS1, CD14, PKM, NEK9, KRT4, COPG2, NDUFS8, SRP72, FAS, SNRPA1, CHD4, EEF2, ADK, ANXA8L1, SMUG1, SLC4A7, XRCC5, KRT81, PYGL, IST1, DCTN5, GLG1, ANO6, PSMD13, ELAC2, RAB8A, THOP1, TRIP12, CANX, H2AC14, SERPINE1, RALY, TM9SF2, DNAJC13, YES1, NXN, ACADVL, VPS28, MSH6, NUDT21, LARP1B, DPYSL2, RCC2, PARP4, GNB2, GPRC5A, USP7, STAM2, UBA6, TMBIM1, UCHL3, UMPS, STK3, RIGI, PMPCB, USP9X, ARF6, CTSD, LYN, RELA, RSL1D1, USP15, LARS2, PANK4, HSPA9, PPP1R7, SAMHD1, COPZ1, EIF4G2, RPLP2, HGS, NAA50, CLDN7, CTPS2, STAM, HEATR1, RPL4, LRRC59, YWHAE, PRPF4, PUS1, CTNNB1, PARK7, TRIM16, ITGB4, PALS1, GSTO1, SNRNP200, PITRM1, UBE3C, TLR2, LRRC57, MED23, KRT9, ABCF1, PSMD12, ATP6V1H, PABPC1, MEMO1, GMPS, RFC2, MAPK1, PACSIN3, ANXA3, GOLIM4, APOE, EVA1A, SPTBN1, TUBGCP3, ARHGAP1, MYH14, LAMB3, RPS9, ETFB, NPM3, COPS4, IPO9, PLD3, TUBB4B, DIMT1, EEF1D, CORO2A, SERPINB2, GET4, SRGAP2, GDI2, CHMP4B, ACSL3, RPL3, LEP, VPS26C, SUB1, SRSF3, RAP1A, PSMC6, EZR, KRT77, DKC1, TOM1, FGFBP1, HDAC2, SLC16A2, TXN, POLD2, RPS18, PAFAH1B2, IGSF3, IARS1, HNRNPU, PPP4C, EHD1, LDAH, RPS13, MAL2, CCT2, G3BP2, PUS7, PKP1, ACTR1A, THOC2, DYNC1I2, NAA15, LRPPRC, PCNA, RPS17, ALPG, RPL8, LYPLA1, POTEE, RPS3, SRM, FBXL18, GPC1, MT-CO2, TIMM44, PRSS8, PDXK, QDPR, MATR3, SEC31A, CD58, CNOT12, LIN7C, CLIC1, TGFBI, RAB27B, CAPZB, CAP1, NQO1, MINK1, NOLC1, CSNK1A1, RPL10, TRIP13, TSKU, GAA, VCPIP1, SPINT2, CAPG, ARHGEF1, HLA-DRA, SLC12A4, HARS2, HMGA1, ZYX, CHMP6, RHOG, MX1, RACK1, KRT5, NCAPD2, MARCKS, PGAM5, RPS5, SMS, TTYH3, SYNCRIP, NPEPPS, AP1G1, NDRG3, ISG15, SCAMP2, GSPT1, EDIL3, B4GALT1, SRPRA, CTBP2, CLDN1, NUP93, POP1, TRMT6, API5, PFDN2, NEU1, HSPB1, CAPNS1, RAB14, PRDX2, RBBP7, MET, SLC44A2, PSMC4, GFPT1, ATP2B4, PDP1, PDPR, ACAT1, TRMT112, SCARB2, C3, YARS1, FLNB, RPL11, MYCBP2, RPS27, COL17A1, SMCHD1, TNPO1, RPL19, EIF3B, DNAJA2, PTGR3, TPM1, UBXN1, ABI1, PWP2, STXBP2, SIRT5, PARP14, PICALM, EIF4B, MST1R, USO1, BLVRB, GNA13, TCOF1, GLRX3, SERPINB12, COMMD3, PTPRA, DCAF7, ACSL4, LGALS3, AASDHPPT, PARP12, TCP11L1, RPL12, SLC25A5, IFIT2, LAMC2, STEAP4, TPBG, LMNA, PSMD1, PDLIM1, CADM1, VASP, CDH1, VNN1, FARSA, LAMB2, EEF1E1, SMC3, EPHA2, ISOC2, RAB11B, TFG, MYL6, MAP1A, RIC8A, PSMB4, ARPC4-TTLL3, NOTCH2, RPL24, LGALS1, RANGAP1, IFI44, EIF3L, TRIM28, PPP1R13L, TWF1, RAB5B, AP3D1, GEMIN5, IDH3B, SF3A1, DNAJC7, DHX36, EFNB1, ADSS2, PPL, ITGB1, DNM2, MCM2, OAT, RPS8, LDHA, RPL36, USP14, NPLOC4, NDUFV1, RDH11, ARL8B, PDS5A, PLCD1, TUBG1, TSPAN14, TKFC, ATP6AP2, RAB10, SPAG9, TGM2, ANXA4, SCAMP3, MAT2A, MCAT, IGSF8, TALDO1, COPB1, LGALS3BP, RAP2B, SYNE2, SLC16A3, AP2A1, MYO1D, BCAM, RCC1, ITGA3, DHX16, CPNE3, PTPN1, GALK2, RRAD, DDX3X, ALDH1B1, PI4KA, PSMD5, COPE, AKR7A2, ACTR2, BAG6, PTPN2, SERTAD2, MMP14, PSMD3, HNRNPK, SQSTM1, CDC37, TRDN, APEH, AIMP1, KRT2, DNAJC2, RAB5C, TVP23C, FH, PSMB3, SYPL1, BASP1, ITGB6, RARS2, OPA1, ATP6V1B2, SYNGR2, PSMC5, AHCY, EIF5, DCD, SBSN, EIF4A1, NAP1L4, PDCD6, PPP2R1A, MYADM, DDX60, NDFIP2, SLC38A2, STOM, DAG1, EPS8L2, PCYT2, NNMT, TBCE, ATIC, DNASE1L1, CANT1, DUSP23, ACP1, TARDBP, H1-2, USP8, PRORP, NUMA1, CD109, FN1, USP5, RAB1A, LAMP2, SFPQ, PLPBP, CTPS1, ACTB, UBB, PNKP, CDH13, AZGP1, PCBP2, EXOC2, UBQLN2, CTSA, EIF3C, TUBGCP2, RPS6, CDK5, RAP1GDS1, NUCLEOLIN, YBX1, SEPTIN9, KHSRP, ERBIN, SDC4, RPS7, CUL5, WTAP, NIT2, CHP1, FLOT2, KRT19, XPO6, SHMT2, RPN1, NOP56, GLO1, USP39, PTGES2, SAE1, NONO, STAT1, TRIM22, TUBA1C, RAB31, EIF2S2, RPL31, HYCC1, MAP2K2, FXR1, SAR1A, RAB1B, EIF4H, CHMP5, IPO7, PTK7, GPS1, DSG3, PRKAA1, GNB4, PRDX3, LAMTOR1, OXCT1, PDLIM5, THRAP3, ZMYND8, HSPA5, ATP2A2, NME1-NME2, TUBB, ICAM1, CD151, ARFIP2, H1-4, IGF2BP1, CCT4, ILK, AP3B1, SEPTIN11, RPS10, KRT16, EIF4G1, RAB34, CLDN12, ARPC5, RPL6, HYOU1, AP1B1, SNRPD3, KATNAL2, SRC, ATP2B1, THNSL2, AKAP9, NAPRT, NAA10, PTPN12, PARP9, DARS1, DCUN1D5, COG3, PPIB, WARS1, PHGDH, ADSL, S100A6, NDUFA5, IDH2, TGOLN2, KYNU, EXOC5, SLC9A1, CTSV, SNRPD2, BABAM2, CXADR, PLAU, PLXNB2, SNX9, RPL5, SERINC3, CAVIN1, PKP3, TBC1D4, JUP, VDAC1, POLR2E, MAPK8, POLD1, PFKP, SNX2, PRSS23, ABCG2, MIF, RAB13, DGKA, RIN1, H2BC26, DCTN1, HNRNPH1, MAGEA10, TJP2, TTI2, ASNS, FAM3C, CD47, ACTBL2, LASP1, GSTK1, TNS3, CD9, DNAJB1, PDCD6IP, ITGAV, MAPK1IP1L, RAB6B, TARS2, FSCN1, RPL23, ATP6V0A1, HTATIP2, OAS1, SPTAN1, FEM1B, PSMA5, HDLBP, ANXA11, EIF2A, OTUB1, EFHD2, PCMT1, DNM1L, MYH9, NOP2, ARPC5L, LAMP1, ATP6V0D1, AIFM1, SERBP1, CD81, MAPRE1, SDHA, RAE1, RNPEP, NPTN, DDX47, ALOX15B, EPS8, BYSL, GOLGA7, DBNL, TCP1, NCAPG, CCT8, MPST, WDR11, PROM2, UQCRC2, PPP2R5D, S100A8, TUBA1B, ABCC4, CBR1, STOML2, FERMT1, SSRP1, DYM, TFB2M, ACLY, XRCC6, NEDD4, KPNA2, DMD, SCRN1, PA2G4, ALDH18A1, MTOR, UFL1, NAP1L1, STX12, GSK3B, TBC1D2, UQCRC1, SMARCD2, HIC2, PSMD10, GNAI1, OGT, TKT, PCDH1, VPS45, VRK1, RP2, GSTZ1, MYO6, INTS7, PPIA, UGP2, GNE, CASK, PPP2CA, PSEN1, NUDC, HNRNPA1, RTN3, RAP2C, MELTF, RPN2, SNRPD1, CLTA, RPL10A, GLB1, VPS37B, ZC3HAV1, VTA1, NARS2, GALK1, CROCC, RPS15A, EIF2S1, RPL23A, COPG1, AIMP2, CYB5R3, LAMA5, SLC25A3, SFN, RECQL, SARS2, TMEM43, EFTUD2, RNH1, HSPA8, MYO1B, PTPMT1, IMP3, PCID2, RPS25, IFIT5, KRT6A, IBA57, SRP54, ALDOC, MPZL1, UPF1, DPH5, PGK1, B2M, FN3KRP, DMAC2L, BLVRA, HS3ST1, ALDOA, HAT1, PSMC2, ALCAM, RHOA, FASTKD4, RBMX, PPP1CA, UPP1, TMED10, KPNB1, PRKCB, RPA1, CLPP, CDK2, SUPT5H, SRPX, IMPDH2, PRDX6, SRSF2, CDK5RAP3, MSN, IFIH1, CTNNA2, MBLAC2, IDE, NOL11, PTPRE, RAC1, SMARCA5, HM13, GCN1, HSPA4, HNRNPC, ACOT1, HNRNPH3, MACROH2A1, TLN1, GSDME, RRM1, GRB2, EIF2AK2, AP2B1, KIDINS220, GNG12, SLC26A6, NOP58, VARS1, TPT1, SAA1, LRRC47, GCLM, KCTD12, SERPINB1, EHD2, VAMP7, ALDH2, STRN, PSMD7, ANXA7, TPD52, OGFR, CDCP1, ESD, LIPG, NRAS, RPL27A, BANF1, CFAP47, XPNPEP1, XPOT, CLDND1, RANBP2, SLC7A5, EXOC6B, PFDN5, GOT1, MCAM, NOP9, DHTKD1, ANXA5, DSG1, HSP90AA1, KRT10, NDUFS2, NMT1, NACA, PSCA, HNRNPA3, GTPBP1, HSPA6, ECPAS, SDCBP, SKIC3, STAT3, CLTC, VPS35, GART, SEH1L, ACSS2, SEPTIN2, BAG2, GNB1, CTSB, ALPP, PTGES3, PEF1, ATP1A1, OCLN, TUBB2A, APRT, CKAP4, AP3S1, IFI35, GOT2, YWHAG, RPS6KA3, HADHB, VAT1, SERPINB5, GNAQ, CCNYL1, MCM7, S100A9, HSPA4L, VTCN1, TOMM70, HCFC1, NAMPT, H1-5, CDC42, KRT18, USP10, ADGRG1, PAIP1, FUS, TUBA4A, PUF60, PGD, COPB2, RRAS, PRXL2A, SEC24B, ADH5, TUBB6, HLA-F, PSMA2, FABP5, PGM1, SH3GLB1, KLC1, MEAK7, CHAF1B, RTCB, RAB8B, STX16, ATP5F1C, UXS1, RAB21, PPA1, PYGB, CALM2, M6PR, MCTS1, SF3B3, S100A11, PLOD2, SNTB2, DDX19A, CYFIP1, SBF1, CSRP1, CD2AP, CIT, SEC16A, P3H1, PFN1, EXOSC4, RPL22, EHD3, CS, TRMT61A, DDX17, KYAT3, GNB1L, VPS29, GNAI3, CPNE1, TOP2A, SRSF1, EGFR, UTP15, NCKAP1, SLC26A2, ATP6V1E1, LPP, ARHGDIA, RPSA, NSUN2, ZMPSTE24, FAM91A1, CMPK1, EWSR1, MYOF, VPS4B, MED1, GMPPA, AGRN, EEF1B2, ARCN1, TPR, KCNN4, STRAP, AP1M2, HNRNPD, RAB7A, PRPF40A, SERPINH1, HSD17B4, KRT8, KRT78, BCKDHA, PPP2R5E, CAV2, LRBA, POLR2A, LYZ, ADAR, CSK, CASP14, PAK2, MYH10, ST13, TSLIG3A, PSMD2, PATL1, TPP1, YWHAB, SAMD9, ACO1, LYPLA2, SSH3, PPP1CC, PREP, PFN2, PGAM1, LANCL1, CAD, ARHGEF39, HNRNPAB, RFC4, TNIP1, UTRN, CUL2, DIS3, GNAI2, EIF4A3, NELFB, BROX, COPA, CCDC50, PLSCR1, SLC3A2, HDHD5, HADHA, RPL18, HSD17B12, TMEM165, GNG5, HELZ2, HP1BP3, KIF11, UCHL5, CBX3, CAVIN2, CCT5, MCCC1, CLMP, SEC13, LDHB, RAB18, PTRH2, PDHB, PDIA6, IFIT1, AKR1A1, SLC35B2, PARVA, EIF2S3, SUSD2, COG2, TYMP, PACSIN2, TST, PRKAR1A, PPP4R1, SCAMP1, TBCB, SLC39A14, RPS2, KIF23, SF3B1, ST14, SLC1A4, SLC29A1, DYNLL1, EIF5A, AP2M1, MYBBP1A, PANX1, TUBB3, TMEM119, GANAB, PSMC1, PDIA4, WDR82, PCBP1, ALDH9A1, ANXA8, SLC44A1, TPM2, EIF3H, GNAO1, SDCBP2, SQOR, EIF3D, ATP5F1B, ACTL6A, ESYT1, ETF1, ILF2, ARHGEF2, SLC30A1, HNRNPL, DYNLT1, PSME1, MCM3, ELAVL1, KRT14, PRMT5, KLHL17, NIT1, DDX21, XPO1, SEC24C, ME2, HSP90AB1, RPS3A, FKBP4, RAB35, RPS26, CMTM6, STUB1, PGM3, TFRC, SF3A3, RAP1B, NDUFS1, CSTA, RPS11, PSMD8, SND1, F3, DDX27, NPM1, NUP43, GALNT2, RUVBL1, RPL17, PABPC4, CNP, HPCAL1, IDH1, GMDS, FTH1, YIF1A, GMPPB, CAV1, RUVBL2, UBA1, SLC16A1, DDX39B, SEC23A, ADAM10, ATP5PO, SLC6A6, PTBP1, ILF3, NMD3, ITGA5, MDH2, PPP6C, EFR3A, MOB1A, RAB2A, EXOC4, PAFAH1B3, IFIT3, MCM6, ACADM, CCT3, EPHB4, GNAS, PLOD1, NCAM1, RAD23B, TRIM25, ANKFY1, DYNC1H1, HNRNPUL1, BAG5, CORO1C, DIAPH1, CUL4A, MTHFD1, NPR2, CAND1, HSPG2, MTA2, RPL9, PPP2R2A, RCL1, BTN2A1, PODXL, PCK2, TMEM106B, RPRD1B, GJB3, KRT13, VCL, ATP6V1A, MUC1, QTRT1, ACTG1, ALDH7A1, ARL1, DNAJA1, LIMS1, CYRIB, CRYZ, GAK, MFGE8, TUBAL3, IFI16, RTRAF, IGF2BP3, OR3A2, OXSR1, CCDC22, FBLN2, RHEB, SORD, DIP2B, EPHB2, NFKB2, DBN1, HCAR2, TTLL12, APMAP, PRKACB, HLA-A, RALA, CHMP3, TOMM22, ARRDC1, NIBAN2, U2AF1, VANGL1, EPCAM, RRAS2, DPP9, HNRNPA2B1, VIM, GNA11, ABCC1, PDIA3, TAGLN2, PAAF1, RDX, LRRC40, CPSF1, TRMT5, MSH2, STXBP3, DDB1, ATL3, THBD, CNOT1, SETD3, UNC45A, IQGAP1, ACAD9, SUCLA2, KTN1, RPL28, COL1A1, RPL21, YKT6, DNAAF5, DYNC1LI1, TPI1, DARS2, BAIAP2, EIF3G, ELP1, EHD4, XPO7, GLIPR2, DRG1, SCRIB, GDI1, PIK3C2A, ATP1B3, LAP3, APOA2, S100A10, MYL12A, SEC23B, PPWD1, ZDHHC5, SRPK1, FAM120A, PDLIM7, AMPD3, OGDH, SH3BP4, PRPSAP1, ARL3, S100A16, PLXNA1, CST1, RNMT, PSMC3, G6PD, UBA2, C8orf82, DMXL2, FTL, PTPN11, PTPRF, CMAS, CACNA2D1, VPS37C, IDH3A, DYNC1LI2, SNX6, HSD17B10, CD59, KRT1, RTCA, RPL27, PGRMC1, SSR4, MARCKSL1, FEN1, BZW2, LNPEP, DNAH2, IFITM3, RAC2, H1-0, PLIN3, EIF2B4, NIPSNAP2, RPS23, TSG101, STX8, CSE1L, THOC6, S100A2, AXL, NAPA, RPLP1, SPR, ANKRD34C, YIPF6, METTL1, AARSD1, CPSF2, VAMP3, G3BP1, C1QBP, HDAC1, CLIC3, LAD1, OAS2, RACGAP1, RPL30, CTSF, NDRG1, PRPS1, EIF2B2, EIF3A, STX4, B3GNT5, PARP1, MRE11, GYS1, GOLPH3, PSMA4, NARS1, CLDN4, WDTC1, MRPS27, ACTR3, GPX4, MAP7D1, GAPDH, DRG2, COASY, YWHAQ, ARF5, NRP1, ARF4, SACK1H, TMED4, HUWE1, MVD, DDX6, ETHE1, EPRS1, CCT6A, EPB41L2, COG1, IFNGR1, TJP1, GIPC1, EIF3E, FLOT1, LAMC1, ACTN4, PEPD, PAFAH1B1, STK24, SMC2, CDA, ITCH, FLNA, CTNND1, UBR4, HNRNPM, RPS12, SLC2A1, RPL18A, CTTN, PPP2R5C, IARS2, PRMT1, PSMD6, H4C1, HTRA1, GALNT3, RPS24, PPP3CA, BUB3, DHX15, WDR4, RANBP1, MVB12A, TXNRD1, LRRC8A, GBA1, CYC1, GSTP1, PLS3, CCAR2, AP2A2, PRPF19, KRT17, PSMA1, LRRC1, MAP4, CD63, YWHAZ, VPS26A, XPO5, CFL1, TRADD, KRT73, HMGB1, SCARB1, HNRNPR, ETFA, ITGA6, ATP5F1A, PSMD14, SNRPE, PSMB1, EIF5B, ACTA1, MTREX, DEK, DHX9, NXF1, ACO2, RPS4X, STIP1, XDH, LAMA3, P4HB, STX7, GNPNAT1, SUPT16H, RECK, SEC22B, EIF6, PHB2, TXNL1, SERINC1

Column: mmc5.xlsx-Table_S4-Unnamed_3
Caption: Supplemental Table S4
Genes (660): SSRP1, PGRMC1, DAG1, ZYX, ZC3HAV1, ELAC2, PYGB, RPL5, OAS3, IFI16, RPL14, IGSF3, RPL18A, RAC2, PDS5A, PFDN5, SCRN1, SCAMP1, WARS1, RFC2, CD14, HCFC1, TBCE, TCP11L1, PACSIN3, EXOC6B, H2AC14, CAPN1, WDR11, FASTKD4, IDH1, NDUFS8, ETHE1, TTYH3, PSMB10, NCAM1, GOT1, GMPPA, CPM, HP1BP3, IFI35, CAV2, LAMB2, SORD, PUF60, ALPP, PRKAA1, MFGE8, SLC3A2, PTGR3, MX1, EFNB1, QTRT1, SERPINB5, HIC2, GPI, IBA57, CD81, ANXA7, PWP2, MSH6, CDH1, AP3S1, BASP1, PRPS1, CDCP1, PMPCA, CTSH, BTN2A1, HNRNPU, TSPAN4, CDH13, U2AF2, DCAF7, H3C1, NDRG3, PABPC4, YWHAQ, UBB, ZMYND8, PARP9, LGALS3, LTA4H, NHERF1, PAFAH1B2, MED23, H1-5, MYO1B, DBN1, PCK2, PLS3, SET, SIRT5, FKBP5, CTTN, ANXA3, OGDH, VTCN1, DRG2, HERC4, RPRD1B, SLC26A6, DDB1, SRI, RARS1, EIF5B, STAT1, EVA1A, ACAD9, IMPDH2, CANT1, BZW2, GNAO1, VNN1, VPS37C, HSPB1, PLAA, CTSB, NEU1, FBLN2, PRPF40A, MACROD1, GNB1L, CAVIN1, UBE3C, PARP4, RAB27B, ANKFY1, SLC9A1, ESRP1, CDK5, SRSF3, KRT73, UBXN1, SLC39A14, EFTUD2, UNC45A, DSG1, GFM1, SAMD9, ADAR, FABP5, SPTBN1, ANO6, TVP23C, PARP12, EEF1E1, FLG2, VPS45, PTGES2, PTGFRN, CTNND1, ACTN4, ATXN10, KRT1, ATP6V1B2, PANK4, PRDX1, SF3B3, CAPZB, ATP6V0A1, TIMM50, CAD, DNAJA1, ELP2, ATP1B3, TPM1, SLC26A2, TUFM, MACROH2A1, SQOR, MIF, STAT3, EDIL3, PDLIM1, SSH3, CLTC, GFPT2, SERINC1, LARS2, PPP4R1, CPNE8, NUDC, H1-4, TSLIG3B, S100A10, LAD1, TUBB2A, SDCBP, USP14, PGAM5, EIF2S1, TBCB, PRPF8, HMGA2, AKAP9, MAGEA10, NOL11, GIPC1, GDI1, S100A2, ACOT7, UTRN, SSR4, RNPEP, NXN, SRSF2, CDH3, NIT2, HNRNPAB, HSPA6, DDX47, FERMT1, OGT, DEK, FTL, EPHA2, IST1, AARSD1, TUBGCP3, RIN1, DDX27, RDH11, FSCN1, MST1R, RPL4, API5, FEN1, STRN, EFHD2, FASTKD2, PDIA6, THOC6, LRBA, TMEM119, BABAM2, EIF4G1, DIP2B, HSPA1B, PTPN2, CBX3, AP1M2, SACK1H, ITGA5, THBS1, TOMM70, ICAM1, SMUG1, PFN1, MAL2, LAMB3, PFKP, PPP2R5E, MVP, RPL36, POLD2, PDP1, HADHA, PAPSS1, YES1, RARS2, LMNB1, IFIT2, EHD3, NOP9, TRMT112, BAIAP2, HEATR1, ACOT1, MCAM, SKIC8, SDC4, TAGLN2, PRORP, ST14, BLVRA, TRADD, HSPA9, POP1, F11R, PRSS8, ATP6AP2, ALDH7A1, PPP1R13L, SDHB, ALDOC, CLDN7, TOP2A, RNMT, CAVIN2, PREP, ACTN1, ATP2B1, ETF1, STXBP3, ACTBL2, MCCC1, HADHB, CALM2, BANF1, C4A, LGALS3BP, BROX, PA2G4, HNRNPH1, CLDN1, RPSA, PTRH2, YWHAB, EGFR, SRPRA, SUB1, OAS2, SERPINB12, MBLAC2, RALY, MARCKS, AHNAK, ITGA3, IFIT3, TPD52, HSPA8, STK3, LARP1B, CLIC3, MAPK8, HGS, IFIH1, ELP1, NARS2, MYH14, ARHGEF2, TRDN, PODXL, CIT, TARS2, ACSL3, LNPEP, DIMT1, B3GNT5, POLD1, IFIT1, MELTF, GMDS, ANXA8L1, NAPRT, GLB1, H2BC26, GSTP1, ALOX15B, RPS24, RECQL, HDHD5, OTUB1, RPL9, DPYSL2, USP9X, TST, GJB3, PTPN12, H3C15, RPL12, RPL17, MCAT, GRHPR, OLFM4, IGSF8, OAT, CYC1, HDAC2, RPL18, PSME1, FDXR, COL1A1, EIF2B2, STX16, SEMA3B, IPO7, ITGB8, ACTA1, NOLC1, MAGED2, VPS4B, SEC31A, EXOC5, ORC4, RTN4, MTHFD1, RPL7A, AP3B1, AKR7A2, SLC16A3, EIF3G, PLCD1, DDR1, RPL10, GOLGB1, COPS3, SLC5A3, CD44, IDH3B, HMGCL, ALPG, FASN, LEP, TUBA4A, SERPINB2, LRRC1, FH, HLA-A, CADM1, TUBB6, PUS1, PALS1, ITGB6, CYFIP1, RRAS, MYOF, UQCRC1, TYMP, VPS11, FLNB, DIAPH1, POLR2A, HNRNPC, MYO1D, TRIM22, ISOC2, NIPSNAP2, BAX, PCDH1, ST13, GTPBP1, SUPT16H, KRT2, DYNLT1, CNOT12, STAM, ANXA1, CLU, HNRNPL, PRPSAP1, SRPX, BCKDHA, NUCLEOLIN, GEMIN5, NPM3, MYL12A, DYNLL1, TSKU, NPTN, RPS7, CAPNS1, ACOT9, SHMT1, CD109, SKIC3, ANXA8, HRNR, H1-0, DUSP23, RPS6KA3, STX8, RCC1, CHP1, CASP8, SNX33, APOA2, ME2, SERTAD2, USP10, EIF5, RPTOR, USP39, SYNE2, MRPS27, PRDX2, CTSD, SRSF1, LAMC2, CLTA, OR3A2, MAVS, NCKAP1, ETFB, KTN1, DMXL2, THRAP3, HNRNPK, DSG3, PKP3, PATL1, H4C1, SUCLG2, SBF1, KYNU, SCARB1, SAA1, DSP, KRT4, PRDX5, DDX6, EPS8, TPI1, ACAT1, NIT1, RPL27, UPP1, FEM1B, AMPD3, SYNGR2, ANKRD34C, RPS5, ADSS2, CPSF2, RAP1GDS1, TNIP1, LAMP2, CCDC22, TTLL12, PCYT2, BYSL, NDUFS3, PPA1, CPNE3, IFI44, HNRNPA1, ACTG1, AARS1, EZR, SF3A1, CD59, LLGL2, EPB41L2, PPP1R7, PDCD6IP, NDUFS2, PEF1, EIF2S2, CLMP, G3BP1, SMCHD1, GPRC5A, TNFAIP2, CFAP47, LAP3, NOTCH2, PML, ATP5F1B, RPS10, PPP4C, ADK, ARPC2, KRT10, DBNL, MCTS1, ABCE1, RSL1D1, SERBP1, SNRPD1, USP15, PSMA4, SERINC3, YWHAE, NAA30, LASP1, C1R, TRMT5, EIF4A3, LRPPRC, RPS6, ARHGAP1, HNRNPA3, DNAJC2, MRE11, SF3B6, ISG15, AZGP1, ACO1, SCRIB, DMAC2L, EIF2B4, CDA, VPS26C, COL4A2, TJP2, HTRA1, EPHB4, PI4K2A, ARPC3, DDX21, ATP5PO, EIF2AK2, PRXL2A, SQSTM1, ITGAV, CHD4, MAP4, KRT19, METTL1, AGRN, TTI2, UXT, PDPR, RAP1A, H2BC14, SUPT5H, RPS17, ACTB, DGKA, TGFBI, NAGK, LAMA3, GAPVD1, CTSF, HMGA1, GPX1, MSH2, MAP7D1, GNA11, BAG5, SRP68, RPL11, MYH10, PPP2R5C, NDUFA5, SCARB2, RANBP1, CD63, OCLN, SEC22B, ANXA11, NPR2, RAB14, TJP1, RRAD, ITGB1, CTNNA2, EPS8L2, RCL1, PTBP1, ACADM, H1-2, WDTC1, SUSD2, GFUS, PSMC3, PSMD6, KCTD12, RTCA, GAPDH, TRIM16, PABPC1, CLDN4, SRP72, PARP14, IPO4, GSN, SLC1A4, PDCD6

Column: mmc9.xlsx-Table_S8-Unnamed_3
Caption: Supplemental Table S8
Genes (805): BICD2, MYH9, TPD52L1, EIF5A, MRFAP1, DDX3Y, FH, PTPMT1, SPTAN1, CANX, KARS1, ABCF2, BABAM2, RPS28, ITGAV, EIF2S1, FARSB, PLS3, ATP5F1A, SH3BGRL, SMCHD1, MYO1E, ANXA8L1, VIM, CKB, CEBPG, ANXA1, CCDC9, TXN, HMOX1, CYRIB, PRXL2A, QNG1, ACBD5, PRDX6, MCM4, STK3, DNAJC2, MCM2, WASF2, DENR, PEPD, DYNC1I2, LAMC2, FAHD2A, MARCKS, MYL6, UCHL1, S100A6, TMEM40, FUCA1, ALDH1A3, FIS1, ATP5PD, PRDX5, GNPNAT1, GNAO1, FLNB, DDX39B, KCTD12, ALDH3A2, PPA1, MTHFD1L, LGALS3, SRP68, SRP19, IDH2, ANXA3, CAP2, KTN1, DARS2, PRIM2, GOT1, GSTP1, SH3GL1, ALPG, COX5A, NSDHL, H1-1, MCM5, ATP5PB, LARP4, SUCLG2, SEC23IP, MCM3, TXNDC5, ITGB4, PSME3, HLTF, FTH1, MUC1, STOM, LMAN1, KRT6A, CALD1, TPD52, DYNC1LI2, AKR1B1, IGF2BP2, YWHAE, DDT, LSR, PFKM, LEMD3, EFHD2, IPO7, PGAM1, ETHE1, TRIM25, NAT10, AARS1, FUS, DHPS, MTHFD1, PPP1R13L, PELP1, TMEM43, EHD1, SSH3, RAC2, SERPINB8, ARHGDIA, ARFIP1, GLB1, RRM1, PGD, PPP6R1, THOP1, CHID1, H1-3, DYNLRB1, PRDX3, GMFB, HSPA4, PTMS, SYNGR2, CAB39, NAA50, FLNC, IFI35, PIH1D1, PFKP, DNAJB11, EFTUD2, APEH, DDAH1, TGM2, RDH11, COL1A1, GXYLT1, CHMP2B, ITGB1, DCXR, ATP6V0A1, RCN2, LAMP2, NCSTN, BAX, MIF, HGS, NIPSNAP3A, SLC7A5, PTK2, CKMT1A, COLGALT1, THBS1, EIF2S2, RBM14, HSPA1B, MTCH2, PNP, EZR, TRIP12, ENAH, SCD, NARS1, GFUS, NIFK, MDC1, CHCHD3, RCC2, C1QBP, HPCAL1, H6PD, SNTB2, KRT81, ICAM1, CTNND1, TOMM22, PDCD5, PIK3C2A, PSMA7, BCAT1, GFPT2, PRPSAP2, PAFAH1B2, TMEM119, LAMB3, NUB1, FABP5, THAP9, HYOU1, CTSZ, EHD2, MRPL11, DPF2, HERC4, WASHC4, PSMC1, AHSA1, MACROH2A1, SFN, UBE2H, EIF4B, PKP3, CYP4F11, JUP, MRC2, RBMX, NHERF1, PSMB5, RRP8, ACSL4, AASDHPPT, SNRPG, PRKAR1A, VDAC1, BCL2L13, SORT1, G6PD, NQO2, ABI1, GALT, ARMC9, NUP133, SNCG, CDC42EP4, STAM, TBC1D4, MTPN, BYSL, CFL2, HSPA13, SYPL1, SQOR, CTNNA2, SFPQ, HDLBP, ITGA2, SH2D4A, INF2, P3H1, GYG1, VAPA, LMNB1, RTCB, BAG2, ARL3, EXD2, FN1, CKAP4, SEPTIN8, PALLD, GALE, PLCB3, DPYSL3, PSAT1, S100A2, RPS19BP1, L1CAM, PDLIM1, HSPA9, C19orf33, NAGA, NGLY1, USP39, LAP3, TJP2, ANXA6, MYO6, PES1, ADRM1, DAXX, BABAM1, SEPTIN11, ECI1, AGRN, RPL26, STAP2, ARPC3, PTPRS, VPS4B, PRKACB, TES, ACLY, DNM2, S100A14, CNDP2, ATP6V1A, MYOF, PTPRE, ATAD1, WRNIP1, NTPCR, PHGDH, TRIP10, HIC2, GGH, IGFBP7, GIPC1, RAB23, CSNK1A1, TPM4, GPX1, BASP1, GTF2H4, MAP4, STAT3, RFTN1, MKKS, GSN, ATP2A2, FKBP3, RAI14, GNB2, MAP7, PLOD3, FLNA, SAMD9, ADD3, GINS1, PVR, LYN, XIAP, KYNU, AKR7A2, UPF1, TBC1D13, MPP2, MCM6, RFC4, PTRH2, CPNE1, DNPH1, EIF2S3, PYGL, SMARCD2, CASP6, DEK, PARP1, MARCKSL1, HSPA6, FSCN1, CD82, STK24, GSR, LEMD2, TOR1AIP2, H1-0, QSOX2, S100A8, UBE2C, LAMC1, ATP6AP1, DPYSL2, SLK, SEC31A, NAPRT, CYB5R3, UBE2G1, STMN1, TRIM56, KIFBP, RELA, ALDOA, CNN3, GPS1, FDXR, PAWR, TUBB6, CALR, GGCT, PITRM1, NPEPPS, HTRA1, UCHL3, NDRG1, MPLKIP, SNX4, FARSA, GUK1, FNDC3B, LGALS1, PPP2R5E, SACK1H, MCM7, KRT8, ECI2, KPNA2, ACOT9, MCCC1, LTA4H, KIF2C, AFG3L2, MXRA7, GLUD1, DDX39A, LCN2, GSS, DNAJC9, MBD2, IGF2R, SUSD2, NSFL1C, C1orf174, HMGA1, LAD1, LYPLA1, SLC3A2, S100A16, SEC22B, KRT5, PSMD13, SLC25A24, RPS10, IFIH1, PRKCSH, DDX60, HSD17B12, HNRNPUL1, PDIA3, F11R, TRIM28, TSLIG1, GLIPR2, SERPINB1, HAGH, CMBL, PSIP1, ACTL6A, NIT2, SRSF3, HS1BP3, DCTN2, TIMMDC1, TUBA1A, TACSTD2, NAPA, PTPRF, NNMT, SRSF9, UQCC1, LMAN2, SERPINB5, MVP, DNM1L, TYMP, SCARB2, CDH1, NOP16, BIN1, LSM3, SNAP29, SRSF1, CAPN1, GPI, MX1, UBE2E1, CADM1, CTNNA1, EFHD1, SOD2, H3-3B, PKP2, LUM, MRPS18B, USO1, ME2, PCK2, ANXA2, GOT2, PSMB1, LDHA, KRT19, IFI16, AFAP1L2, NAP1L1, MAGED2, HLA-A, NUCB2, ACO1, TNS3, DSG3, CDH2, MPZL1, ZCCHC8, HMGB3, CBX5, NEU1, CSTA, BCCIP, PPFIBP1, FIP1L1, ALDH2, EPN1, CALU, CD9, SDC4, CAST, CD74, NCEH1, CLDN1, BOLA2, MYL9, ANLN, PAICS, HNRNPD, B4GALT1, ACTB, VAMP8, OGA, CTNNB1, PYGB, PHB1, GNAI2, PLEK2, HPSE, S100A11, PSMD11, CAP1, ESYT1, DCTN4, AIMP2, PDCL3, EPCAM, GATAD2B, INPP4B, PLOD2, S100A7, RAC1, KRT14, GBF1, IKBIP, SET, HTRA2, IDH1, NEB, LETM1, ATP6AP2, SPAG7, SERPINB2, PHB2, MAPK1, DGKA, ITCH, LUC7L2, RHEB, P4HA2, FKBP1A, PIN1, NUP160, ZNF185, VTN, SQSTM1, ACADVL, ANXA8, MAOA, ENPP1, ACP1, LPCAT4, DLGAP5, C1orf116, HSPB1, PSMA5, TMSB4X, SEC24B, NDUFA12, SMARCC2, PSMG3, CCAR2, FHL1, ATP1A1, GSK3B, IRF6, SPTBN1, XPO5, NMT1, PARK7, SFXN1, NDUFV2, BSG, SUN2, MAT2B, REXO2, TXNL1, GEMIN5, BAIAP2, CTTN, USP14, TRIM29, LIMA1, PDP1, CYFIP1, RAB18, GSTK1, CAVIN1, EEF2, PPM1A, RRM2, TMBIM1, NCKAP1, TFRC, FERMT1, ARL2, DHRS7, SPIN3, NECAP2, CSF1, TGFB1I1, CPPED1, SIRT5, CHORDC1, KRT18, S100A10, RTKN, CHMP4B, FBXL18, NCAPH, CRNKL1, NCCRP1, SEC24D, ETFB, OTUB1, MCMBP, CLEC3B, ETFA, RHOC, DUT, FNTA, RCN1, FANCI, COPS4, GNE, DUSP3, SLC39A14, TMEM109, PPP1CA, STXBP2, NHP2, SPATS2L, RTL8B, DSG2, COTL1, HSP90B1, ERLIN1, ESRP1, IFT27, AK4, IPO5, EIF5B, B3GAT3, TPM2, LARP1, GDI1, SERPINE1, OAT, PSMA6, TUBB, PWP2, PLOD1, ANXA4, ARL6IP4, IFIT1, HNRNPDL, COA6, TRMT6, CDC42EP3, DSP, MYO1B, MEAK7, CS, SLC25A3, HSP90AA1, ACTN1, TLN1, WDHD1, RPL29, PPCS, NDUFS1, BLVRA, DIAPH1, DLST, DNAJC8, SCARB1, RPS6KA1, TMOD3, ATP5F1B, PON2, SP100, PABPC4, CTHRC1, PSMB9, FKBP4, GNS, RNPEP, ATL2, NASP, RPL31, GCLC, LACTB2, SH3KBP1, SCAMP1, CRTAP, PPIB, RCC1, CAT, SRP54, IMPA1, TMEM70, WARS1, CARHSP1, CNOT12, SEPTIN9, ATP5MG, LASP1, PSMF1, SORD, LGALS3BP, FTO, ACAA1, VPS37B, TGFBI, ARIH1, MYRFL, PA2G4, VCL, PSME1, POGLUT3, DDX1, UGDH, GNB1, CAPG, OGFR, SDCBP, MAPRE1, RARS1, DDX3X, RPL12, PSMC6, CRIP2, PDCD4, ITGA5, ATP2B1, CEP43, TXNDC17, ACSL1, SNX3, FUBP3, CYFIP2, NANS, ELMO3, MELTF, SLC25A6, FKBP5, PRPF3, PRMT5, AK3, VAV2, SCYL1, PLD3, COX5B, JPT1, TRAP1, AP1G1, TSG101, CST5, SCPEP1, PFN1, HEBP2, UBQLN1, RBFOX2, TWF1, ERO1A, MAVS, CRABP2, FAM91A1, GALM, BPNT2, GATD3, ACSL3, SF3A2, LSS, SNX5, SNAPIN, KRT17, PSMA1, CLINT1, ACTR2, CDV3, RTN3, KRT80, PAPSS2, ABHD11, ATP1B3, FKBP10
